Paper: PMC5893838
Gene lists read by software from the paper's tables and supplementary files (Rummagene). Names were converted to human gene symbols, whatever the organism studied; row order is not kept.

Column: fimmu-09-00557.nxml--Structural_name
Caption: different technology than the immunomarker kits, so is less often performed. CKR profiling (Table **6**)  Disease effect on chemokine receptor (CKR) expression in selected neuroinflammatory disordersLigandbCCL2CCL5CCL21CXCL13CXCL10
Genes (41): CCL1 CCL11 CCL13 CCL14 CCL15 CCL16 CCL17 CCL18 CCL19 CCL2 CCL20 CCL21 CCL22 CCL23 CCL24 CCL25 CCL26 CCL27 CCL28 CCL3 CCL4 CCL5 CCL7 CCL8 CX3CL1 CXCL1 CXCL10 CXCL11 CXCL12 CXCL13 CXCL14 CXCL16 CXCL17 CXCL2 CXCL3 CXCL5 CXCL6 CXCL8 CXCL9 PF4 PPBP

Column: fimmu-09-00557.nxml--Unnamed_3
Genes (7): ACKR3 CCL19 CCL20 CCL21 CXCL12 CXCL13 CXCR5

Column: fimmu-09-00557.nxml--Unnamed_7
Genes (5): CCR5 CCR6 CCR7 CXCR3 DCX

Column: fimmu-09-00557.nxml--Receptor_ligand_axis
Genes (5): CCR2 CCR5 CCR7 CXCR3 CXCR5

Column: fimmu-09-00557.nxml--Observation
Genes (5): CCL2 CCL21 CCL5 CXCL10 CXCL13
